Source: Rummagene, which extracts columns of genes from supplementary tables. Genes are given as human symbols even where the study used another organism, and not in the table's order.

Genes (164): DNAH14 GRIK4 PPFIA1 ALPK1 TH SLC18A2 SLC9C2 CHAT TACR2 KCNK3 STX1A CRKL ROCK2 CDK5R1 DRD3 DRD4 CHRND RAPSN COLQ TMEM196 RIC3 CDK5 ADCY2 CHRNA6 RGS10 RGS8 GLRA3 GRIN2B PPP1CA GRM2 PPFIA3 TOR1A GRIN2C FOLR3 CD14 JAK2 CHRNA10 GRIN3B ANXA9 GRM7 CHRNB3 TSPO GLRA1 OR2AP1 GRIA1 FGD4 TACR1 GRM8 ZFP28 ATP2B4 ADORA2A GNAI2 FANK1 CPLX1 GRIN2A GNG8 TMEM131 GRIA2 CHRNA1 MYLK3 TYSND1 NRXN1 RGCC FAM133B NEFL LY6E GNA11 GRM3 CHRNB2 CHRM3 CSMD2 GRIK2 SLC44A4 OCSTAMP DLG4 PSCA CHRNA7 CHRNG PPFIA2 FOLR1 SNAP25 GRM4 CHRNB1 SLC5A7 CHRNB4 LYPD1 SLC13A3 CDK3 BCHE RER1 DDC UNC13B TRAF4 GRIK1 CHRNE SYT1 CRYBB3 LY6G6D CHRM1 GNA15 CHRNA5 KCNK9 GRM5 RBM47 SLC17A8 ERVW-1 DLGAP4 GNAQ UBXN2A TOR1B PRKACA GRID1 SLC18A3 CHRNA4 ACHE STXBP1 TTC39B GRIN3A TMEM98 NALCN DLGAP3 GNB1 P2RX4 CHRNA9 GNG2 ZBTB2 GRIN2D PLCB1 GRM6 PPFIA4 MTSS1 RIMS1 CHRM5 LY6H PPP1R1B DRD2 STXBP5 CHRNA3 HRH3 CHRNA2 P2RX3 CHRM4 RNLS HRH4 GRM1 EDNRA VAMP2 OPRM1 NQO1 RAB3A S100A11 CHRM2 APOE CHP2 TNRC6C PLD1 BMF LAMA2 GRIA4 ADGRD1 LYNX1 GRIK5 GRIK3 ELOVL6
Column: mmc2.xlsx-Genes_in_the_acethylcholine_pat-Gene_symbol

Genes (76): KCNJ6 KCNJ15 GABRB1 GPHN GNG5 ADCY5 KCNJ3 GABRA4 KCNJ9 GNB2 GABRA5 HAP1 GABRA1 GABRR1 GABRG2 GABRG3 GNGT1 NSF SRC SLC12A5 CACNA1D GABRA2 GNAT3 ADCY1 TRAK2 PRKCA GNG2 SLC38A3 GNGT2 GNG8 KCNJ2 ADCY6 SLC6A1 SLC6A13 ADCY2 GNG7 GNB1 KCNJ4 GABRR3 KCNJ16 ABAT CACNA1B GNB5 KCNJ5 PRKCB GABBR1 GNG4 GABRA6 ADCY8 SLC6A12 ADCY3 SLC38A2 GNG3 KCNJ10 GNB3 SLC6A11 GNG12 ADCY7 NPTN GABRB2 GABRB3 UBQLN1 PLCL1 CACNA1A GNB4 GNG10 GNG13 CACNA1C CACNA1S GABRP GABRG1 GNAI2 GABARAP ADCY9 ADCY4 SLC38A1
Column: mmc2.xlsx-Genes_in_the_GABA_pathway-Gene_symbol

Genes (134): ORAI1 CATSPERG TPCN2 GNAI2 HRC LILRB1 STIM1 FIS1 CACNG5 ITPR1 MRLN CALM1 PPP3CA FBXO11 CATSPER3 CACNA1E STXBP3 PPP3CC STAC3 ITPR3 PPP3R2 CRHR1 CACNB3 CACNG1 CACNG6 CATSPER2 GEM ATP2A1 CACNA1B TRDN VDAC1 RAP1B CATSPERH CRACR2A ITPR2 CACNA2D4 CACNB2 PACSIN3 TRIM27 CACNA1C KCNK3 CACNA1H SEMG1 CD33 REST CACNG3 ORAI3 MTNR1B RYR1 DRD2 GPR35 STC1 ATP2B1 CRACR2B KCNA5 SYT4 DRD3 EPPIN FKBP1A PLN TPCN1 REM1 NOTCH1 CACHD1 CACNA1G BCL2 CACNA2D1 CACNG4 PPP3R1 NOS1 CACNA2D3 CATSPERD RRAD CACNG7 EFCAB9 CACNA1A PKD2 THADA SLN SLC8A1 NOS3 CATSPER1 GSTO1 UBR3 RYR3 SESTD1 CALM2 OPRL1 NTSR1 PDE4B UBQLN1 CACNG2 TMBIM6 LILRB2 RAP1GDS1 CACNA2D2 SMAD3 CATSPERB HES1 SPINK1 ADRA2A CAV3 CALM3 CACNA1S EPO CACNB4 HSPA2 GSTM2 VDAC3 INPP5K ARLN FKBP1B YWHAE RYR2 ACE CASQ2 CACNA1D BIN1 BAX PDE4D ORAI2 BAK1 MCU VDAC2 GNB5 DRD4 CATSPER4 TLR9 PTGS2 ATP1A2 SLC30A1 CACNA1I CACNB1 SRI
Column: mmc2.xlsx-Genes_in_the_calcium_signalling-Gene_symbol

Genes (163): COX6C ZNF205 SLC8A3 STPG1 PSEN2 METTL4 COX7B2 COX17 ATP2A1 COX7C BOK PMAIP1 SMDT1 MICU1 OMA1 MPV17 COA5 COX8A ARHGAP11B COX6A2 ZDHHC6 MIEF2 CAMK2A HK2 SCO1 MTCH2 AFG3L2 CLUH PET117 LIG3 DNAJA3 OPA1 TP53 TFRC IER3 COX8C VAT1 ARMC1 GSK3B GZMB HSPA1A TIMM21 MFN1 ADCK1 THEM4 FIS1 COX6A1 MAPT COX7A2 MFF RRM1 LRRK2 LONP1 COX15 IMMT EYA2 BCL2A1 COXFA4 PARP1 HIP1R PPARGC1A SESN2 PLD6 BCL2 SSBP1 VDAC1 COX5A STOML2 COA1 SURF1 PDZD8 POLG ALKBH7 CHCHD3 PPIF BAK1 TACO1 PRIMPOL SLC35F6 GSK3A MFN2 MAPK8 ANXA6 COX6B1 RHOT2 BAD SPG7 MIEF1 SLC9A1 MPV17L NAIF1 POLG2 C19orf12 PID1 COA4 BLOC1S2 TEFM SLC25A23 FASTKD3 PET100 DISC1 COX16 ENDOG BCL2L2 COX7A2L MCU TOP3A UQCC6 BNIP3 TMEM223 ACAA2 RHOT1 TGM2 COX14 TMEM14A MGME1 SMIM20 BID HEBP2 SLC25A41 SLC25A31 COX7A1 PARL SLC25A4 COX18 BCL2L1 COX19 NMT1 BBC3 BCS1L COX5B TMEM102 STOX1 MICU3 ATF2 PMPCB DNA2 USP30 BCL2L11 THG1L MCL1 RAP1GDS1 DNM1L BAX UQCC5 GCLC COX4I1 VDAC2 SCO2 GDAP1 KAT2A CHCHD10 FLCN BHLHA15 MCUR1 CYCS SLC8B1 MOAP1 MUL1 MICU2 BNIP3L CNP RRM2B
Column: mmc2.xlsx-Genes_in_the_mitochondria_pathw-Gene_symbol; mmc2.xlsx-SNP_in_mitochondria_pathway-Gene_symbol

Genes (128): SKP1 FBXL12 CRY1 KDM2A ATOH7 NPS OPRL1 CLOCK ID2 HNRNPD NPAS2 GHRH PIWIL2 MTNR1B GNAQ MAPK1 FBXL6 GNA11 BMAL2 OPN3 CACNA1D THRAP3 CUL1 TOP2A CRH HCRTR2 CIPC CIART PPP1CA NR2F6 TARDBP ADRB1 ADCY9 PDE6B MAPK9 GHRHR PRKDC PPARG DRD2 MAPK10 KCNJ3 CCAR2 ATP1B2 PPARGC1A RBX1 BTBD9 RORB SRRD KLF10 MTOR PRKAA2 NR1H3 FBXL3 CACNA1C GHRL UBE3A MAPK8 CSNK1E SIN3A BMAL1 ZFHX3 DRD4 CSNK1D SIAH2 RBM4B HNF4A USP2 PER2 NR1D2 FBXW7 CREB1 ROCK2 NLGN1 SOX14 SPSB4 NFIL3 PER3 OPN5 RBM4 OPN4 FBXL22 SIK1 CSF2 PRKAA1 SIRT6 PSPC1 ARNT ADORA2A PROX1 ADCY1 GNAS FBXL17 TP53 PPP1CB PER1 PPARA SRD5A1 PPP1CC EZH2 PML ATG7 TLR9 KCNMA1 KAT5 HDAC3 BHLHE40 TIMELESS MAGEL2 PHLPP1 CHRNB2 PRKCA CDK1 ADORA1 NR1D1 RORC FBXW11 DRD3 DDB1 CRY2 DBP USP7 BTRC KCNJ6 RORA GSK3B SUV39H2 KCNA2 CRTC1
Column: mmc2.xlsx-Genes_in_circadian_rhythm_pathw-Gene_symbol; mmc2.xlsx-SNP_in_circadian_rhythm_pathway-Gene_symbol

Genes (92): DRD1 GNGT2 APOE TRPC1 GNB4 GNAS KCNJ3 ITPR3 GRIN2D DRD2 GRM5 ADCY3 SHISA6 SHANK3 PPP3CA NLGN1 GRM2 GRM1 GRIK5 GRIN2A PRKAR1A ADCY2 ADCY9 LZTS3 GRM3 ADCY6 PPP2CA SLC1A2 HOMER3 DAGLA GRM6 HRH3 ITPR1 SLC1A6 ADCY8 GNB3 ADCY4 PTK2B PRKCB GNG12 CLN3 GRM7 GRIA2 ADCY5 GRIA1 GRIK2 CACNA1A FRRS1L CDK5R1 GNG2 PRKAR2A GNB5 GRIN2B ADCY7 SLC1A1 SLC1A7 GNB2 HOMER1 HOMER2 ADCY1 ZDHHC2 PLCB1 CACNA1C ADORA1 GNB1 ITPR2 GRM4 GRIK3 GRIA4 GRIK1 GRIK4 CPEB4 SLC1A3 GRM8 GIPC1 PRKCA PPP1R1B DLG4 PRKACG SLC7A11 SHISA7 PRKACB GNAQ CSNK1D CACNA1D GRIN3B GRIN2C GNGT1 CDK5 TRPM1 GRIN3A ADORA2A
Column: mmc2.xlsx-Genes_in_the_Glutamate_pathway-Gene_symbol; mmc2.xlsx-SNP_in_Glutamate_pathway-Gene_symbol

Genes (155): COLQ FGF20 CRH ABAT SYT17 HTR3A GNAZ ANXA9 DRD4 CHRNB4 GNAI3 OR11H4 SYT4 KCNA2 HTR3B TOR1A GNB5 HTR1F MAPK15 CHRNA1 CHRNB3 RAB3A OR10H3 HTR6 SLC29A4 OR10H2 GNA11 CHRNE DDC HRH1 CNR1 GRM2 ABL1 KLF16 NCSTN GNAS SLC22A2 CHRNB1 ADORA2A ADCY6 CHRM1 SYT11 HTR1B HRH2 ATF4 SLC18A2 TACR1 ADCY5 SNCA GDNF CHRNA7 FLOT1 CHRM5 CHRNA6 HTR2B OR10J5 HTR7 SYT2 OR6T1 SNCG GNAO1 NSG1 PARK7 DRD1 LAMA2 NQO1 GNG2 OR5T2 SLC22A3 RIC3 CAV2 MAPK3 SYT3 DRD2 CHRNA5 OR10H4 SYT10 ARRB2 DNM2 SYT13 SLC6A2 DNAJC14 DRD3 OR10H1 SYT7 CHRM4 HTR1D PALM SLC22A1 CXCL12 HDAC2 OR10H5 SLC1A1 SYT8 CHRM2 HTR5A RGS8 CRHBP CHRNA2 LYPD1 DRD5 PRMT5 HTR3C CHRNB2 DTNBP1 ACHE RAPSN HTR3D PPP1R9B HTR4 GSK3B HCN3 RGS4 SYT12 GABBR1 CHRNA10 HRH3 HTR1E HTR1A TGM2 MAPK1 CHRNG CDK5 SLC6A3 CHRM3 HTR2A GNAL RAB3B SYT1 OPRK1 HRH4 SIN3A HTR3E PTGER1 GNB1 COMT NHERF1 GSK3A SLC5A7 ATP1A3 OR5T3 NALCN CALY LRRK2 TACR2 DLG4 CHRNA4 GNA15 PINK1 APOE CHRNA3 ALK SYT6 SYT5 GABPA
Column: mmc2.xlsx-Genes_in_the_Dopamine_pathway-Gene_symbol; mmc2.xlsx-SNP_in_Dopamin_pathway-Gene_symbol

Genes (18): GSK3A HTR2B HTR1D HTR1A GSKIP HTR1B DYNC1I2 HRH3 HTR1E HTR1F DYNC1I1 GSK3B FRAT2 UQCRC2 AP5Z1 HRH4 HTR2A HRH2
Column: mmc2.xlsx-Genes_in_the_GSK_pathway-Gene_symbol; mmc2.xlsx-SNP_in_GSK_pathway-Gene_symbol

Genes (11): GRIN2D GRIN3B NAA16 GRIN2C GRIN2A NAA15 GRINA GRIN3A PTK2B GRIN2B ICE2
Column: mmc2.xlsx-Genes_in_the_NMDA_pathway-Gene_symbol; mmc2.xlsx-SNP_in_NMDA_pathway-Gene_symbol

Genes (48): FASLG PRKCH PPP2CA TNFRSF1A TNFRSF1B TNF EGFR RIPK1 NFKBIA PRKCA KPRP MAP2K6 MAPK13 JUN SP2 ETS2 MAP2K3 SP1 MAP3K1 MAP3K14 MAP3K5 HOXA7 RAF1 MAPK1 MAP2K7 CHUK PRKCE MAPK14 HRAS RELA KRTDAP MAP2K4 EGF MAPK3 DAXX FOS TRAF2 MAP2K1 MAPK8 PRKCB BCL2 CEBPA KDF1 FAS PRKCD PRKCQ IKBKB NFKB1
Column: mmc2.xlsx-Genes_in_keratinocyte_pathway-Gene_symbol; mmc2.xlsx-SNP_in_keratinocyte_pathway-Gene_symbol

Genes (69): FGF8 FGF12 RAF1 PIK3CD CDK4 MITF FGF2 HRAS MAPK1 MCHR2 MAP2K1 HGF EGF FGF1 FGF9 IGF1R PDGFRB FGF11 MCHR1 FGF10 AKT3 MDM2 CDH1 FGF20 NRAS BRAF E2F3 PDGFD MAGEF1 FGF14 FGF7 FGF23 MIA2 TP53 MET FGF6 PIK3CG EGFR IGF1 AKT1 PIK3CA FGF4 PDGFRA PIK3R3 FGFR1 FGF17 PIK3R2 CDKN1A AKT2 PTEN KRAS E2F2 BAD PDGFB CCND1 FGF18 PIK3R5 FGF21 FGF3 PIK3R1 RB1 FGF19 CDKN2A PDGFC MAPK3 MLANA PIK3CB E2F1 FGF5
Column: mmc2.xlsx-Genes_in_melanin_pathway-Gene_symbol; mmc2.xlsx-SNP_in_melanin_pathway-Gene_symbol

Genes (163): GNA11 CHRNB3 NQO1 BCHE LYPD1 PLCB1 NEFL STX1A FOLR3 ELOVL6 LY6E FAM133B FANK1 GRM5 CHRM4 RGS8 STXBP1 HRH3 TNRC6C RIMS1 GRIN2A GRIK2 SLC5A7 BMF KCNK9 CHRM2 CHRND PPP1R1B GRM6 CHRNA5 TOR1B CHRNG GRM3 DRD3 LAMA2 CHRNA9 RAPSN RAB3A SLC18A2 TACR1 CHRNA10 ANXA9 RER1 TRAF4 TACR2 CHRNA4 SYT1 TMEM131 HRH4 LY6H JAK2 UNC13B LY6G6D CHRM1 GRM4 CSMD2 RNLS LYNX1 PPFIA2 GRIN3A PPFIA3 GRIA2 UBXN2A GRIN2B OCSTAMP CHAT GRIA4 NRXN1 GRM7 VAMP2 ADCY2 EDNRA DLGAP4 CHRNA6 TMEM98 ALPK1 CHP2 GRM1 MTSS1 GNG2 CPLX1 RBM47 SLC9C2 TH DRD4 CRKL CHRM3 P2RX3 FGD4 PPFIA1 GRIN2C GNA15 CD14 CHRNA1 CHRNB4 TYSND1 DNAH14 TSPO SNAP25 GRID1 GRIK3 STXBP5 GRM8 TOR1A SLC44A4 DRD2 ADORA2A PLD1 SLC17A8 GLRA3 CHRNA2 S100A11 CHRNB1 GNAI2 RGCC GRIK4 CHRNA7 PRKACA KCNK3 OPRM1 ADGRD1 ERVW-1 DLGAP3 CDK5 ZFP28 GRIA1 SLC13A3 DLG4 OR2AP1 ACHE PPFIA4 TMEM196 CRYBB3 GRM2 NALCN MYLK3 CHRNE FOLR1 GRIK5 GNAQ SLC18A3 COLQ RGS10 GRIN3B ZBTB2 GRIN2D GRIK1 ATP2B4 CHRNA3 CDK3 P2RX4 RIC3 CDK5R1 DDC TTC39B ROCK2 GLRA1 GNG8 PPP1CA APOE CHRNB2 CHRM5 PSCA
Column: mmc2.xlsx-SNP_in_acetylcholine_pathway-Gene_symbol

Genes (75): GABRA5 GNB1 GNAT3 GABRB3 ADCY8 CACNA1D SRC GABRA4 KCNJ2 GABRR1 GABRA2 GNG3 GABRP GABRA1 GNGT1 CACNA1S GNB2 GNB5 ADCY5 SLC6A1 GNG10 GNG13 ADCY1 SLC38A2 SLC38A3 GABRG2 GABRG1 GABRB1 GNB3 GABRA6 KCNJ16 GABRR3 GNG12 GNB4 SLC6A11 GNG4 SLC12A5 KCNJ9 GNG7 KCNJ10 UBQLN1 NPTN ADCY2 GNAI2 ADCY6 ADCY9 SLC6A12 GNG5 ADCY3 PRKCB GABRG3 GABBR1 KCNJ5 CACNA1A PLCL1 GNG8 HAP1 ADCY4 KCNJ6 GNGT2 SLC38A1 PRKCA GPHN GABRB2 GNG2 TRAK2 KCNJ15 KCNJ4 SLC6A13 GABARAP NSF ABAT CACNA1C KCNJ3 ADCY7
Column: mmc2.xlsx-SNP_in_GABA_pathway-Gene_symbol

Genes (133): DRD2 GNB5 PPP3R1 CACNA2D2 ATP2A1 PLN CALM1 SLN STAC3 CATSPERH HSPA2 CACNA1C PACSIN3 CATSPER1 CACNA1H EFCAB9 CACNG3 OPRL1 PDE4B CAV3 RRAD FKBP1A PPP3R2 CALM3 RYR3 SPINK1 KCNK3 ITPR1 GNAI2 GEM CACNA1A BAX CACNG1 STIM1 CACNB1 CACNB4 ATP2B1 VDAC2 TPCN1 CACNG5 SRI CASQ2 EPO TRIM27 PPP3CA ARLN SEMG1 ITPR3 ORAI2 CACNA2D4 REST VDAC3 ORAI1 HRC LILRB1 FKBP1B ITPR2 BIN1 MRLN TPCN2 RYR1 STXBP3 ACE LILRB2 NOS1 SESTD1 SMAD3 REM1 NTSR1 CATSPER3 CRACR2A CACNA2D3 SYT4 CACNA2D1 CACNB3 PDE4D KCNA5 NOTCH1 CACNG7 CACNG6 FIS1 DRD3 CATSPERG BAK1 ADRA2A EPPIN CRHR1 RYR2 ORAI3 PPP3CC PKD2 PTGS2 STC1 CATSPERD YWHAE CACNA1S GPR35 ATP1A2 NOS3 BCL2 THADA FBXO11 HES1 RAP1GDS1 CACNA1D CACNG4 GSTM2 GSTO1 SLC30A1 INPP5K VDAC1 TRDN UBQLN1 CACHD1 CALM2 TMBIM6 CACNA1I CD33 DRD4 UBR3 MTNR1B CATSPER4 CATSPER2 MCU CACNA1E TLR9 CACNB2 CATSPERB CACNA1G RAP1B CRACR2B SLC8A1 CACNG2
Column: mmc2.xlsx-SNP_in_calcium_signalling_pathw-Gene_symbol

Paper: PMC12357302
